Paper: PMC13756975
Source: Rummagene, which extracts columns of genes from supplementary tables. Genes are given as human symbols even where the study used another organism, and not in the table's order.

Column: 40164_2026_842_MOESM8_ESM.pdf-0-DNM1L
Genes (17): GNPNAT1, COX5A, PHGDH, MPC1, GPX4, MPC2, SLC25A12, OPA1, SOD2, UQCRC2, TXN2, NDUFA9, NDUFA1, SDHA, COX5B, GPX1, SDHB
